Paper: PMC3286337
Gene lists read by software from the paper's tables and supplementary files (Rummagene). Names were converted to human gene symbols, whatever the organism studied; row order is not kept.

Column: aws012.nxml--Primary_antibody
Caption: list of primary antibodies, dilutions and corresponding pre-treatment of the sections are given in **Table 1**  Antibodies used for immunocytochemistryNOX1gp91phoxp22phoxNOXO1p47phoxGFAPCD68IBA-1LN3
Genes (6): NOXO1, GFAP, NCF1, CYBA, CD68, NOX1
